Paper: PMC6027454
Source: Rummagene, which extracts columns of genes from supplementary tables. Genes are given as human symbols even where the study used another organism, and not in the table's order.

Column: genes-09-00271.nxml--Nearby_Gene
Caption: well as a VIC- and FAM-labeled allele discrimination probes. In this study, 19 SNPs (**Table 2**)  Nineteen single-nucleotide polymorphisms (SNPs) assayed in the sample population. Association refers to previously published evidence linking the polymorphism with an outcome or phenotype. MAF *: minor allele frequency, latest release of phase 2 1000 genome project; NCTEV: non-coding transcript exon variant; CP: chronic periodontitis; AP: aggressive periodontitis; Aa: Aggregatibacter actinomycetemcomitansNPYNCR2PKN2TBC1D1RUNX2CSMD3VAMP3FOSWAPALKIAA0753BRWD1-IT2MYT1LGTL6D1CDKN2A/2BIL10VAV1FBXO38TBX21CDKN2B-AS1
Genes (15): FOS, FBXO38, VAV1, TBX21, PKN2, NPY, CSMD3, IL10, NCR2, TBC1D1, RUNX2, MYT1L, WAPL, VAMP3, KIAA0753
